Gene lists read by software from the paper's tables and supplementary files (Rummagene). Names were converted to human gene symbols, whatever the organism studied; row order is not kept.

Genes (5): CLPP, LBX2, GTF2F1, INO80B, MOGS
Column: Table_2.xlsx-GTEx_Portal-Unnamed_2
Caption: Click here for additional data file

Paper: PMC8479179
